Paper: PMC7480179
Gene lists read by software from the paper's tables and supplementary files (Rummagene). Names were converted to human gene symbols, whatever the organism studied; row order is not kept.

Column: fonc-10-01643.nxml--Gene
Caption: at least one oncogenic mutation was identified in tumors from 95% of patients (18/19; **Table 1**)  Oncogenic and actionable mutationsKDM6AERCC2PIK3CABRCA1KMT2DFAT1STAG2BRAFMLH1FGFR3TP53PIK3R1ERBB3ARID1ARB1PBRM1MSH2FBXW7SMARCB1ARID2KMT2CEP300KRASBAP1TSC1NDSETD2CDKN1ABRCA2
Genes (29): PIK3R1, KMT2C, BRCA1, FBXW7, FAT1, EP300, MLH1, BRCA2, FGFR3, BRAF, KMT2D, TSC1, RB1, NDP, PBRM1, PIK3CA, ERBB3, KDM6A, STAG2, KRAS, BAP1, ERCC2, SMARCB1, SETD2, ARID2, CDKN1A, ARID1A, TP53, MSH2
